Paper: PMC4822849
Gene lists read by software from the paper's tables and supplementary files (Rummagene). Names were converted to human gene symbols, whatever the organism studied; row order is not kept.

Column: pone.0153006.s006.doc-0-Gene
Caption: parameter combination. As a result, a total 200 of top candidate genes were generated (**S1 Table**)  Top 200 candidate genes identified by FIP.(DOC)  Click here for additional data file
Genes (200): A2M ABCB11 ABCG5 ACADSB ACTA2 AFP AGER AGXT AKT1 ALOX5 ALPL APCS APOA1 APOA2 APOBEC3G APOC1 APOH APP AR AVP BGN BHMT C3AR1 C5AR1 CALR CASR CCK CCL17 CCN2 CD19 CD4 CD40LG CD79A CD80 CDH2 CDH5 CFI CFTR CLEC3B CLU CMA1 CRH CSF2RB CSN1S1 CTSB CTSD CX3CL1 CYP11B2 CYP2B6 CYP2C19 CYP2D6 CYP2E1 CYP2J2 CYP3A43 CYP4A11 DCN DRD2 EDC3 EDN1 EEF1A2 EGFR ELN ENG EPHX1 ERBB2 F10 F2R F2RL1 F2RL2 F2RL3 F3 FASN FETUB FGF2 FGFR2 FN1 FOS FTH1 FURIN G6PD GAST GFAP GH1 GOT2 GP1BA GPX1 GPX4 GPX5 GRK2 GSTA1 GSTA4 HBEGF HLA-B HLA-C HNF1A HPR HPX IFNG IGF2BP3 IGFBP1 IL10RA IL13RA1 IL5 IL6R IL9R ITGA2B ITGAM ITGB2 ITIH2 ITIH4 JAK3 JUN KDR KIF20A KIF23 KLF2 KLKB1 LCAT LDLRAP1 LIPE LPAR2 MAPK1 MAPK14 MAPK3 MAPK8 MAS1 MASP2 MBL2 MBP MGP MMP1 MMP12 MMP14 MMP2 MMP9 MPO MTTP MYD88 NFKB1 NPY OSM OTC PDE4A PIK3CD PLA2G2A PLAU PLAUR POLA1 POLD1 POLE POMC PPARA PRL PTGIR PTGS1 PTPN1 RAC1 RAC3 RELA REN RNASE1 RNASE2 RXRA SCARB1 SELL SELPLG SERPINA1 SERPINA6 SERPINF2 SHBG SLC10A1 SOCS3 SRC SST STAT3 STAT6 SULT2B1 SYK TCF7L2 TG TGFBI TH THBS1 TICAM1 TIMP2 TLR2 TLR4 TNC TNFRSF1A TNFRSF1B TNNT2 TP53 TTR UBC UCP1 UCP2 VCAM1 VEGFA VEGFC VTN
